Paper: PMC9190278
Gene lists read by software from the paper's tables and supplementary files (Rummagene). Names were converted to human gene symbols, whatever the organism studied; row order is not kept.

Column: DataSheet_2.xlsx-Supplementary_Table_S1-Supplementary_Table_S2_The_138_recurrence-related_genes_identified_in_this_study
Caption: Click here for additional data file
Genes (137): DIPK1A HSPD1 KHK SLC7A1 CTH FDX1 RDH16 GIMAP6 NPAS3 ADH1B TFF1 F12 ART4 SLC27A5 SARDH LUZP4 GLYAT GZMA CPT2 DNASE1L3 GDF15 SLC1A5 RAMP3 ABCB11 SULT2A1 ETV5 DHRS4 P2RY13 CDC25B CFHR5 ALDH2 PLCB1 PHLDA2 CCL14 PPP3CC HMGCS2 MLYCD TMEM132A GPLD1 SCUBE2 FBXO7 TFPI PLCG2 ACADM BHMT2 PALMD PTMA ADRA1A SLC25A15 SNRK SLC30A1 B3GAT3 COBL RAPGEF4 GNMT FASLG MTHFD1 IL2RB PRC1 LARGE1 FETUB MAFF RPL30 MARCKSL1 VIL1 VTI1B CD226 ATP6V1G2 CX3CR1 NR1I2 FAHD2A EEF1D ERMAP TTR SEC14L2 SLC38A4 EI24 NRP1 JPT1 CLN8 APOL3 BCKDHB TCOF1 ALDH5A1 KNG1 FBP1 SLC27A2 LECT2 SLC25A20 OPRPN MMACHC AGXT SLC22A7 RPL14 ECHS1 RAD21 MEIS2 RBKS CLIC1 PIPOX VASP TNFSF10 APOC3 MPHOSPH10 IVD MRC1 SLC2A2 ABAT KDR HPX STX11 MMUT RCL1 ACOX2 ALDOB APOA1 BDH1 SLC16A2 CYP4A22 SLC10A1 APBA1 STK3 HMGA1 PLG ALAD F11 AADAC NR1I3 HAO2 EHHADH SCD DPYS CAT RPL8 NOX4 GYS2 PTGER3

Column: DataSheet_4.docx-0-gene
Caption: Click here for additional data file
Genes (21): B3GAT3 CCT2 RPL8 STX11 CDC25B EEF1D GNAZ PHLDA2 AMD1 FASLG IL2RB PRC1 TOMM20 MAPK13 VIL1 SSB SLC22A7 NRP1 SLC7A1 TKT PLCB1
